Paper: PMC5344794
Source: Rummagene, which extracts columns of genes from supplementary tables. Genes are given as human symbols even where the study used another organism, and not in the table's order.

Column: main.nxml--Gene
Caption: TIP60MOFactinINO80BRCA2SRCAP
Genes (5): BRCA2, INO80, KAT5, KAT8, SRCAP
